Paper: PMC11923433
Source: Rummagene, which extracts columns of genes from supplementary tables. Genes are given as human symbols even where the study used another organism, and not in the table's order.

Column: BLOOD_BLD-2024-025618-mmc2.xlsx-S1_Pediatric_healty_donors-Supplemental_Table_1_The_information_of_pediatric_healthy_donors
Genes (6): HDAC2, HDAC3, HDAC4, HDAC5, HDAC6, HDAC8

Column: BLOOD_BLD-2024-025618-mmc2.xlsx-S3_Specific_genes_in_HDs-Supplemental_Table_3_The_subtype-specific_enriched_marker_genes_in_healthy_donors
Genes (74): ANKRD37, BHLHA15, C19orf18, CCDC17, CHRND, CLDN2, CLPS, CNN3, CPNE6, DND1, DPYSL4, E2F4, ETS1, EVX1, FAM133A, FAM25C, FEZF1, GADD45G, GAGE12J, H2AC25, HIGD1B, HOXA10, HOXA11, HOXA5, HOXA6, HOXA7, HOXA9, HOXC12, HOXC8, HOXD1, HOXD4, HOXD9, ID3, ID4, KLF12, KLF4, KLF7, KRTAP16-1, LAMP5, LCE1E, LCE2B, LMOD2, LTB, MAGEB18, MALL, MESP1, MMP23B, MSMP, MT1B, MYOD1, NBPF15, NPB, NPM1, OR2A2, OR5D18, OR6C1, OR6C70, PABPC1L2B, PEG3, PIP4K2C, PNMA2, PRR30, RGPD4, RORC, RPS17, SOWAHA, SP5, TBR1, TFDP1, ZDHHC23, ZIC2, ZIM2, ZNF215, ZNF711

Column: BLOOD_BLD-2024-025618-mmc2.xlsx-S3_Specific_genes_in_t_8_21-Supplemental_Table_3_The_subtype-specific_enriched_marker_genes_in_t_8_21_subtype_patients
Genes (181): ACAP1, ADAM33, ADM2, ADM5, ADPRHL1, ADRA2B, ADRA2C, AKR7L, AMN, AQP12A, ARFGAP1, ASPSCR1, ATAD3C, ATP2B3, AURKC, AZU1, BAALC, BCL9, BEST2, BGN, BOK, BRD9, BTBD17, C1QC, C2CD4C, CACNA1H, CASKIN1, CCDC154, CCDC74B, CCDC89, CCND1, CCZ1, CIAO3, CIMAP1D, CLCN7, CLEC18C, CSDC2, DEFB135, DLL3, DNASE1L2, DSC2, ECM1, ELANE, ELMO3, ENTPD2, EXOC3, FAM151A, FAM50A, FBXW9, FEV, FNDC5, FOXO3B, FREY1, FUOM, FUT3, GAA, GIP, GPR20, GPS2, GREM1, H1-8, HAP1, HRH3, HSD3B7, IDI2, IL11, IL5RA, INSYN1, IRX1, IRX2, IRX6, KCNK7, KCTD11, KIF25, KIF26A, KLC3, KRT33B, KRTAP19-3, LCN8, LENEP, LGALS14, LKAAEAR1, LRFN1, LTO1, LUC7L, LYPD2, MASP2, MPO, MRAP, MRGPRF, MRGPRG, MRPL12, MRPL9, MTG2, MYH6, NAGPA, NDUFB10, NKAIN4, NKX6-2, NOTUM, NPFF, NPPA, NR2F6, NUTM2D, OBP2A, OR2AE1, OR2T29, OR2T34, OR2V1, OR3A1, OR56A5, OR6C2, OR6C76, PCDHB12, PDCD2L, PGA5, PGLYRP1, PIMREG, PINLYP, PLPPR3, PLXNB3, PNMT, POU1F1, POU4F1, POU4F2, POU4F3, PPDPF, PPT2, PRODH2, PRSS57, PRTN3, PSCA, PSPN, PYCARD, RASAL1, RDH8, RLN3, RNASE7, RNF225, RPS6KA4, SLC22A7, SLC4A11, SLC5A2, SOX10, SPATC1L, SRRM5, SSTR5, STMN1, TARM1, TEKTIP1, TEKTL1, TELO2, TFAP2E, TGFB1I1, TJP3, TMC6, TMEM184A, TMEM190, TMEM82, TMIE, TNNT1, TP53TG3D, TPO, TPSAB1, TREX2, TRIM65, TSR3, WDR5B, YIPF2, ZAR1, ZFP92, ZNF154, ZNF211, ZNF281, ZNF382, ZNF497, ZNF607, ZNF681, ZP1, ZSCAN23, ZSCAN4

Column: BLOOD_BLD-2024-025618-mmc2.xlsx-S3_Specific_genes_in_inv_16-Supplemental_Table_3_The_subtype-specific_enriched_marker_genes_in_inv_16_subtype_patients
Genes (111): ACSM5, ANKRD30BL, ARHGEF5, ATP1A2, BAALC, BOK, BPIFB6, CCND1, CD3G, CPA1, CSF1R, CTXN1, CYP11B1, CYP11B2, DPPA3, EGFL8, EPPIN, EPPIN-WFDC6, FCAR, FOXD3, FUT3, FXYD3, GARIN5A, GBX2, GFRA4, GGA3, GIMAP1, GLTPD2, GPR62, HOXB4, HOXB8, HOXC9, HSPBAP1, IRX1, IZUMO2, KCTD17, KLHDC8B, KLHL33, KLK10, KRTAP10-1, KRTAP10-2, KRTAP19-1, KRTAP21-1, KRTAP5-7, KRTAP8-1, KRTCAP3, LELP1, LILRB1, LILRB4, LY6G6C, MARVELD3, MDK, MIXL1, MMEL1, MNX1, MPO, MRPS7, MTNR1A, MUC12, MYH8, MYOG, NAXE, NECAB3, NOMO1, OBP2A, OR10A4, OR10A7, OR2G3, OR2M7, OR2T12, OR4A16, OR4P4, OR4X2, OR52B6, OR5L1, OR5M9, OR8U3, PAEP, PDLIM4, PGAM2, PNMT, POU4F1, PRM2, PRM3, PSG2, QRFP, REP15, SAA4, SACK1C, SDC4, SIT1, SLC28A2, SPDEF, SPINK7, SSTR5, SYCE2, TFAP2E, TMEM86B, TMEM92, TNF, UBL5, UMOD, WEE2, ZAR1, ZNF222, ZNF479, ZNF550, ZNF568, ZNF829, ZNF844, ZNG1A

Column: BLOOD_BLD-2024-025618-mmc2.xlsx-S3_Specific_genes_in_CEBPA-dm-Supplemental_Table_3_The_subtype-specific_enriched_marker_genes_in_CEBPA-dm_subtype_patients
Genes (138): ACKR5, AMER2, ARL17A, AS3MT, BCL2L15, BPIFB6, C1orf226, C4A, C4B, CASP1, CASP14, CCL15, CD33, CDX2, CEL, CLC, CLEC18B, CMTM1, CNR2, CPA2, CRYGB, CYP21A2, CYP2A6, DEFA3, DLC1, DNAJB8, DRC5, ESYT3, FCRL3, GALC, GATA1, GATA2, GDPD3, GFRA4, GHDC, GNB3, GOLGA6L10, GPRC5D, HBA1, HBA2, HBB, HBD, HBG1, HBQ1, HIGD1C, HOXC12, HOXD9, HPGDS, HRG, IFNE, IGLL1, KCNK16, KLF1, KLK5, KRT1, KRT3, KRT33A, KRT71, KRTAP17-1, KRTAP2-4, KRTAP21-2, KRTAP4-12, KRTAP4-7, KRTAP5-6, KRTCAP3, LCN1, LELP1, LYNX1, MFSD2B, MGAT3, MKRN3, MPL, MYC, MYL2, NAXE, NBPF9, NPHS2, NUTM2B, NUTM2D, OGN, OPN1LW, OR10H1, OR13C3, OR2H1, OR2M2, OR3A3, OR52E8, OR56A4, OR6C1, OR7G3, P2RY10, PAGE2, PAXX, PCGF6, PIGV, PLEKHG4, PNPLA5, PPBP, PRAMEF18, PRAMEF5, PRDM16, PRPF31, PRR9, RANGRF, RMND5B, RUNX1, S100B, SELE, SELENOM, SELENOV, SHD, SLC25A38, SMCO2, SMIM1, SMIM5, SMIM9, SPATA46, SPDYE3, SSTR3, TAAR2, TAS2R13, TAS2R4, TFF1, TGM1, THOC5, TM6SF2, TMEM74B, TMEM98, TPH1, TRIM50, TRMT10C, TSLIG3C, TXNDC2, TXNDC5, VEGFD, ZNF619, ZNF841, ZSCAN5B

Column: BLOOD_BLD-2024-025618-mmc2.xlsx-S3_Specific_genes_in_FLT3-ITD-Supplemental_Table_3_The_subtype-specific_enriched_marker_genes_in_FTL3-ITD_subtype_patients
Genes (45): ACSM2B, ANXA8L1, ATP13A2, CCNP, CD33, CDX2, CIB3, CLPS, CSF1R, DDX51, DLC1, EGFL8, GALC, GATA2, HOXB1, IL36RN, KRT3, KRTAP2-4, KRTAP22-1, KRTAP4-6, MATK, MRAP, MRGPRG, MRPL43, NOXO1, NPIPB9, OR2AE1, OR4X2, OR5M3, PLEKHG7, PPBP, PPIAL4A, PRR4, RNF225, RPL24, RRH, RUNX1, S100B, SULT1A2, TWNK, UPK1B, UTF1, WFDC6, ZNF222, ZNF358

Column: BLOOD_BLD-2024-025618-mmc2.xlsx-S3_Specific_genes_in_MLLr-Supplemental_Table_3_The_subtype-specific_enriched_marker_genes_in_MLLr_subtype_patients
Genes (179): ACSM2B, ADAMTS5, ADH1A, ADH1B, ADH6, ALKBH5, ARSH, AWAT2, BCL2, BECN2, BMP15, CAPN9, CCDC152, CCDC198, CCL14, CDK5R2, CEBPG, CELA2A, CHIC1, CKMT1A, COX5A, CSTA, CT83, CXCL10, CXCL16, CYP2D7, CYP3A5, DCX, DEFB130A, DES, DNAJC5G, DOT1L, EPPIN, EPPIN-WFDC6, ESX1, F8A2, FAM133A, FAM170A, FAM181A, FAM24A, FAM47A, FGA, FMO3, G0S2, GABRE, GAGE10, GIMAP1, GJD2, GPC4, GRPR, H2AP, H3-4, HCLS1, HHATL, HNF1A, HOXA10, HOXA5, HOXA6, HOXA7, HOXA9, HP, HTN3, IFI27, IFNA6, IL13RA2, ITIH6, KCNC3, KCNK1, KLK13, KLK14, KLK6, KLK8, KLK9, KLRF2, KRT24, KRT31, KRT37, KRT39, KRTAP10-10, KRTAP10-6, KRTAP10-7, KRTAP10-8, KRTAP19-7, KRTAP4-4, KRTAP5-1, KRTAP6-3, KRTAP9-6, LCE2A, LCE3B, LCE3C, LCE4A, LELP1, LY6D, MAGEA11, MAGEA3, MAGEB1, MAGEC3, MAGEE2, MALL, MECOM, MEIS1, MID1, MMP21, MSS51, MYH8, NEBL, NPHS2, NPIPA5, NUDT10, OR10G8, OR11H6, OR13C3, OR13C9, OR14C36, OR1N1, OR2AG1, OR2L5, OR2T6, OR2Z1, OR51A4, OR51B2, OR52B2, OR52B6, OR52E4, OR52W1, OR5L2, OR6A2, OR6C6, OR6C74, OR8B2, OR8K3, PABPC5, PEG3, PLA2G10, PNLIPRP1, POF1B, PPIAL4C, PRAMEF1, PRAMEF20, PRODH, PRR23C, REEP3, RUMY4, SEMG2, SERPINA10, SERPINB11, SERTM2, SLAMF9, SLC35G3, SMR3A, SOX3, SPANXB1, SPATA31F1, SPEM1, SPINT3, SPP2, TAAR5, TAAR8, TAS2R8, TCAF2, TCEAL2, TCIM, TECTB, TGIF2LX, TMEM213, TMEM35A, TMF1, TRIM48, TRIM49C, TRIM64, TSHB, TUNAR, VCX3A, VCX3B, VNN1, WNT16, XAGE3, ZNF841, ZP4

Column: BLOOD_BLD-2024-025618-mmc2.xlsx-S4_Annotataion_of_immune_genes-Supplemental_Table_4_Metascape_annotation_of_334_innate_immune_associated_genes_identified_in_this_study
Genes (334): A1BG, ADA2, AGER, AGL, AHSG, AIM2, ALDOC, ANPEP, ANXA2, AOC1, AP1M1, AP2A2, APEH, APOB, ARG1, ARHGAP45, ARL8A, ARPC3, ATAD3B, ATP6AP2, AZU1, BIN2, BPI, BPIFB1, BRK1, C1QA, C1QB, C1QC, C1R, C2, C3, C3AR1, C4BPA, C4BPB, C5, C5AR1, C5AR2, C7, C8A, C8B, C8G, CALML5, CAMP, CANT1, CAPN1, CARD9, CD177, CD209, CD300E, CD33, CD3G, CD4, CD46, CD81, CDA, CEACAM1, CEACAM6, CEACAM8, CFH, CFP, CHGA, CHI3L1, CHIT1, CHRNB4, CHUK, CLEC10A, CLEC12A, CLEC4A, CLEC4C, CLEC4D, CLEC4E, CLEC5A, CLEC6A, CLEC7A, CMTM6, COLEC10, COLEC11, COMMD9, CPB2, CPN1, CPN2, CPNE1, CPPED1, CR2, CRACR2A, CRISPLD2, CRK, CST3, CSTB, CTSA, CTSG, CTSH, CTSK, CTSS, CXCR1, CXCR2, CYB5R3, CYBA, CYFIP1, DDOST, DERA, DHX9, DNAJC5, DNASE1L1, DPP7, DSC1, DSG1, DSN1, DSP, ELANE, EPX, F2, FCAR, FCER1A, FCGR1A, FCGR3A, FCGR3B, FCN1, FCN2, FGA, FGB, FGG, FPR1, FPR2, FRK, FUCA1, FUCA2, GAA, GALNS, GHDC, GPI, GPR84, GRAP2, GSDMD, GUSB, HCK, HGSNAT, HK3, HMOX1, HP, HRNR, IFI16, IFNA10, IFNA16, IFNA17, IFNA21, IFNA4, IFNA6, IFNA7, IKBKG, IMPDH2, IRAK1, ITCH, ITGAL, ITGAX, KLRD1, KLRK1, KRT1, LAMP1, LAMTOR3, LAT, LAT2, LBP, LCK, LCN2, LILRB2, LPCAT1, LRG1, LRRC14, LTF, LY96, MAGT1, MAP2K4, MAP2K6, MAP2K7, MAPK3, MAPK9, MASP1, MASP2, MAVS, MME, MMP25, MNDA, MOSPD2, MPO, MS4A2, MS4A3, MUC13, MUC15, MUC16, MUC17, MUC20, MUC21, MUC3A, MUC4, MUC5AC, MUC5B, MUC6, MUCL1, MVP, MYH2, NCKAP1L, NCKIPSD, NCSTN, NDUFC2, NFAM1, NLRC3, NLRC4, NLRC5, NLRX1, NME2, NOD2, NRAS, OLFM4, OLR1, ORM1, ORM2, ORMDL3, OSCAR, PADI2, PAFAH1B2, PAK2, PELI1, PFKL, PGAM1, PGLYRP2, PGLYRP3, PGLYRP4, PGM1, PGRMC1, PIGR, PIK3R4, PKP1, PLD2, PLPP4, POLR3C, POLR3D, POLR3F, PPBP, PPIA, PPIE, PPP3CB, PRDX4, PRSS2, PRSS3, PRTN3, PSEN1, PSMA4, PSMA7, PSMA8, PSMB2, PSMB4, PSMC1, PSMC2, PSMC3, PSMD11, PSMD12, PSMD13, PSMD4, PSMD5, PSMD7, PSME3, PSMF1, PTAFR, PTPN11, PTPRB, PYGB, QPCT, RAB44, RAB5C, RAB9B, RAP2C, RASGRP1, REG3G, RETN, RIGI, RIPK3, RNF135, S100A1, S100A12, S100A7, S100A8, S100P, SARM1, SCAMP1, SERPINA1, SERPINA3, SERPINB10, SERPINB12, SERPING1, SFTPA1, SFTPA2, SFTPD, SIGLEC14, SIGLEC5, SIGLEC9, SIRPA, SIRPB1, SLC27A2, SLC44A2, SLPI, SNAP23, SURF4, SYNGR1, TAB1, TARM1, TCIRG1, TICAM1, TICAM2, TIRAP, TKFC, TLR3, TLR6, TLR7, TLR8, TNFAIP6, TOLLIP, TRAF2, TRAF3, TREM1, TREM2, TRPM2, TTR, TXK, TXNDC5, UBC, UNC93B1, USP18, VNN1, VTN, WAS, WIPF2, WIPF3, XRCC6

Column: BLOOD_BLD-2024-025618-mmc2.xlsx-S6_Cox_regression_analysis-Supplemental_Table_6_Cox_regression_β_coefficient_estimates_for_innate_immune_genes_in_TARGET_RNA-seq_data_cohort
Genes (281): A1BG, AGER, AGL, AIM2, ALDOC, ANPEP, ANXA2, AP1M1, AP2A2, APEH, ARG1, ARL8A, ARPC3, ATAD3B, ATP6AP2, AZU1, BIN2, BPI, BRK1, C1QA, C1QB, C1QC, C1R, C2, C3, C3AR1, C4BPA, C4BPB, C5, C5AR1, C7, C8G, CAMP, CANT1, CAPN1, CARD9, CD177, CD209, CD300E, CD33, CD3G, CD4, CD46, CD81, CDA, CEACAM1, CEACAM6, CEACAM8, CFH, CFP, CHI3L1, CHIT1, CHRNB4, CHUK, CLEC10A, CLEC12A, CLEC4A, CLEC4C, CLEC4D, CLEC4E, CLEC5A, CLEC6A, CLEC7A, CMTM6, COMMD9, CPB2, CPNE1, CPPED1, CR2, CRISPLD2, CRK, CST3, CSTB, CTSA, CTSG, CTSH, CTSK, CTSS, CXCR1, CXCR2, CYB5R3, CYBA, CYFIP1, DDOST, DERA, DHX9, DNAJC5, DNASE1L1, DPP7, DSC1, DSN1, DSP, ELANE, EPX, F2, FCAR, FCER1A, FCGR1A, FCGR3A, FCGR3B, FCN1, FPR1, FPR2, FRK, FUCA1, FUCA2, GAA, GALNS, GHDC, GPI, GPR84, GRAP2, GSDMD, GUSB, HCK, HGSNAT, HK3, HMOX1, HP, IFI16, IKBKG, IMPDH2, IRAK1, ITCH, ITGAL, ITGAX, KLRD1, KLRK1, KRT1, LAMP1, LAMTOR3, LAT, LAT2, LBP, LCK, LCN2, LILRB2, LPCAT1, LRG1, LRRC14, LTF, LY96, MAGT1, MAP2K4, MAP2K6, MAP2K7, MAPK3, MAPK9, MAVS, MME, MMP25, MNDA, MOSPD2, MPO, MS4A2, MS4A3, MUC13, MUC20, MUC4, MUC6, MVP, NCKAP1L, NCKIPSD, NCSTN, NDUFC2, NFAM1, NLRC3, NLRC4, NLRC5, NLRX1, NME2, NOD2, NRAS, OLFM4, OLR1, ORM1, ORM2, ORMDL3, OSCAR, PADI2, PAFAH1B2, PAK2, PELI1, PFKL, PGAM1, PGLYRP2, PGLYRP3, PGM1, PGRMC1, PIGR, PIK3R4, PLD2, POLR3C, POLR3D, POLR3F, PPBP, PPIA, PPIE, PPP3CB, PRDX4, PRSS3, PRTN3, PSEN1, PSMA4, PSMA7, PSMA8, PSMB2, PSMB4, PSMC1, PSMC2, PSMC3, PSMD11, PSMD12, PSMD13, PSMD4, PSMD5, PSMD7, PSME3, PSMF1, PTAFR, PTPN11, PTPRB, PYGB, QPCT, RAB44, RAB5C, RAB9B, RAP2C, RASGRP1, RETN, RIGI, RIPK3, RNF135, S100A1, S100A12, S100A8, S100P, SARM1, SCAMP1, SERPINA1, SERPINB10, SERPING1, SFTPD, SIGLEC14, SIGLEC5, SIGLEC9, SIRPA, SIRPB1, SLC27A2, SLC44A2, SLPI, SNAP23, SURF4, SYNGR1, TAB1, TARM1, TCIRG1, TICAM1, TICAM2, TIRAP, TLR3, TLR6, TLR7, TLR8, TNFAIP6, TOLLIP, TRAF2, TRAF3, TREM1, TREM2, TRPM2, TXK, TXNDC5, UBC, UNC93B1, USP18, VNN1, WAS, WIPF2, WIPF3, XRCC6

Column: BLOOD_BLD-2024-025618-mmc2.xlsx-S7_inScore_genes-Supplemental_Table_7_The_annotation_of_inScore_genes
Genes (31): AGER, AIM2, BRK1, C1QA, C1R, C8G, CARD9, COMMD9, CPB2, CTSG, CTSH, DPP7, MAP2K6, MUC13, NDUFC2, PGLYRP2, PGRMC1, POLR3F, PPIE, PRSS3, PSMA4, PSMA7, PSMD13, PSMD7, RAB9B, RIPK3, S100A1, SARM1, SCAMP1, SFTPD, USP18
